Paper: PMC4267164
Source: Rummagene, which extracts columns of genes from supplementary tables. Genes are given as human symbols even where the study used another organism, and not in the table's order.

Column: MI2014-432785.nxml--Receptor
Caption: monocytes, T and B cells, epithelial cells, endothelial cells, fibroblasts, and even neural cells (**Table 1**)  Expression and localization of TLRs and NLRs in cellular typesTLR1TLR2TLR3TLR4TLR5TLR6TLR7TLR8TLR9TLR10TLR11TLR12NOD1NOD2NLRC4NLRP1NLRP3
Genes (15): TLR2 TLR3 NLRP1 TLR4 TLR8 NOD2 TLR10 TLR7 NOD1 TLR1 NLRC4 TLR9 TLR6 NLRP3 TLR5
